Source: Rummagene, which extracts columns of genes from supplementary tables. Genes are given as human symbols even where the study used another organism, and not in the table's order.

Genes (10): CYBB, DUSP1, IL1B, MAPK3, NCF2, PTEN, PTGS2, SLC2A1, SNCA, STK11
Column: FEB4-14-455.nxml-Table_3-Gene

Paper: PMC10909969
